Gene lists read by software from the paper's tables and supplementary files (Rummagene). Names were converted to human gene symbols, whatever the organism studied; row order is not kept.

Genes (34): ARID2, TET2, ARAF, AMER1, RYBP, AKT2, SDHAF2, SF3B1, AURKA, ACVR1, SH2B3, ARID1B, AGO2, NEGR1, ASXL2, ASXL1, ANKRD11, AURKB, NSD3, ABL2, ARID5B, AKT3, RXRA, AKT1, AXIN2, SETD2, SNCAIP, STAT5B, NFE2L2, ACVR1B, NSD2, STAT5A, ARFRP1, ALOX12B
Column: Table1.DOCX-0-ABL1
Caption: Click here for additional data file

Genes (34): WWTR1, BCL2L11, CALR, XIAP, BCL2L2, BIRC3, BCL2L1, AXL, SMAD2, XRCC2, BRD4, CARM1, WT1, BTG1, EMSY, CCN6, SOCS1, SMARCD1, SMARCA4, BTK, BCOR, BCORL1, RAD21, BCL6, CARD11, XPO1, NFKBIA, CBL, SMO, SLX4, BRD3, BCL2, BCL10, SMAD3
Column: Table1.DOCX-0-CBFB
Caption: Click here for additional data file

Genes (33): SRC, FAT1, RICTOR, PLCG2, CSDE1, PIM1, RHEB, TCF3, PRSS8, RHOA, ABRAXAS1, RAC1, PTPRD, PTPRS, PTPRT, TENT5C, QKI, FANCG, PTPN11, COP1, SOS1, RECQL, RARA, SUFU, REL, RAB35, RBM10, CCNQ, FAS, NOTCH3, PRKDC, RASA1, CRLF2
Column: Table1.DOCX-0-CASP8
Caption: Click here for additional data file

Genes (36): RNF43, CCND2, RRAGC, PPARG, SUZ12, CHD2, CCNE1, ROCK1, RRM1, CCND3, CRKL, CD274, CDKN2C, CIC, RPTOR, CDKN1A, CD79A, CDKN1B, CDK6, CDK8, RUNX1, ROS1, RPS6KA4, PNRC1, CD79B, RIT1, CDC42, CHD4, RANBP2, RTEL1, CEBPA, RPS6KB1, RRAS2, CDK4, CD276, SOX10
Column: Table1.DOCX-0-CCND1
Caption: Click here for additional data file

Genes (39): SOX17, GLI1, GATA6, DIS3, CYLD, GNA13, CTCF, NCOR1, CXCR4, DNAJB1, GATA4, IGF1, TMPRSS2, CSF3R, NCOA3, ERRFI1, MYOD1, PRKD1, DICER1, CUL3, SYK, PPM1D, TGFBR2, PPP6C, TGFBR1, NAT2, TMEM127, RUNX1T1, IGF1R, CTNNA1, ERG, PRDM1, CTLA4, DAXX, TNFAIP3, CYSLTR2, DNMT1, GID4, GNA11
Column: Table1.DOCX-0-CSF1R
Caption: Click here for additional data file

Genes (40): TCF7L2, MYCN, TET1, EED, EPHA7, EIF4A2, ELF3, DUSP4, YES1, TAF1, STAT4, EPAS1, DROSHA, EGF, MYD88, MYCL, ERBB3, TRAF2, TP63, ZFHX3, ZBTB2, EPHA5, MYC, EIF1AX, E2F3, EP300, DOT1L, YAP1, EPHA3, SRSF2, ERBB4, ERF, PRKAR1A, PRKCI, EPHB1, PREX2, ZNF217, SOX2, ERBB2, DNMT3B
Column: Table1.DOCX-0-DNMT3A
Caption: Click here for additional data file

Genes (37): FRS2, FOXL2, FYN, FOXO1, GABRA6, FGF14, FGF19, TYMS, NUP93, GATA1, FLT3, FGF4, GATA2, GATA3, FGF3, FOXP1, MTOR, FLT4, FGF10, SOX9, SHQ1, STAT3, TSHR, FGF23, MSI2, FGF6, FOLR3, SLC19A1, MST1R, U2AF1, OPRM1, FLT1, SLIT2, SHOC2, TAP1, PAK1, FUBP1
Column: Table1.DOCX-0-FBXW7
Caption: Click here for additional data file

Genes (36): GRM3, H1-2, MEF2B, GSTA1, HNF1A, HDAC4, ADGRA2, GRIN2A, MGA, PDPK1, TAP2, HSP90AA1, GOPC, IFNGR1, PRDM14, HDAC1, MET, H3C8, TRAF7, HLA-A, GNAS, GSK3B, PDGFRB, SPEN, H3-3A, NUF2, H3C2, HGF, ID3, HLA-B, MPL, RAC2, H3-3B, H2BC5, GREM1, PDK1
Column: Table1.DOCX-0-GNAQ
Caption: Click here for additional data file

Genes (40): PRKN, TOP2A, KIT, INSR, PDCD1LG2, KDM5A, NOTCH2, INPPL1, PDCD1, KAT6A, PAK5, TNFRSF14, TEK, TOP1, IRF4, IL7R, SPOP, JUN, INPP4A, TBX3, PAX5, IRS1, INPP4B, NKX2-1, IRS2, KLF4, IKZF1, KEAP1, PDGFRA, ZNF703, PAK3, IKBKE, KLHL6, IRF2, PARP2, INHBA, KEL, IL10, STAG2, KDR
Column: Table1.DOCX-0-IGF2
Caption: Click here for additional data file

Genes (38): KNSTRN, LZTR1, NOTCH4, MAP3K1, MAPK1, MALT1, MAPK3, MAGI2, MAP3K14, LATS1, KMT2D, MAP2K4, LATS2, PIK3CD, KMT2C, KMT2B, VEGFA, PIK3C2G, MCL1, LYN, PIK3CB, LMO1, SPTA1, PIK3C3, NPM1, NSD1, ELOC, PIK3R2, MAP3K13, PIK3R1, LRP1B, PIK3C2B, PIK3R3, PIK3CG, LRRK2, PHOX2B, MED12, PGR
Column: Table1.DOCX-0-KMT2A
Caption: Click here for additional data file

Genes (11): ERCC2, FANCC, MSH3, POLE, FANCD2, ATM, BRIP1, BRCA2, MRE11, MSH6, RAD51D
Column: Table3.DOCX-0-Genes
Caption: Click here for additional data file

Genes (11): EPCAM, RAD51C, PARP1, ATR, RAD52, RAD51B, MSH2, ERCC3, BLM, NBN, FANCL
Column: Table3.DOCX-0-Genes_1
Caption: Click here for additional data file

Genes (9): BRCA1, ERCC5, SLX4, PMS1, CHEK2, RAD54L, FANCA, RECQL4, MUTYH
Column: Table3.DOCX-0-Genes_2
Caption: Click here for additional data file

Genes (7): RAD51, MLH1, ERCC4, FANCG, CHEK1, PALB2, RAD50
Column: Table3.DOCX-0-Genes_3
Caption: Click here for additional data file

Genes (23): BRD3, TP53, BLM, KRAS, SYK, ACVR1, ABL2, ATM, AR, ARID1A, EGFR, APC, ACVR1B, ARID1B, ALOX12B, EPAS1, ATR, AXIN2, ABL1, ATRX, ERCC3, CHD3, FOXP2
Column: Table2.DOCX-0-gene
Caption: Click here for additional data file

Paper: PMC8829568
